Paper: PMC3940063
Gene lists read by software from the paper's tables and supplementary files (Rummagene). Names were converted to human gene symbols, whatever the organism studied; row order is not kept.

Column: v1.xml-Table_1-Affected_gene
Genes (5): CGREF1, HELZ2, KIF26A, PER3, TSPAN8
